Gene lists read by software from the paper's tables and supplementary files (Rummagene). Names were converted to human gene symbols, whatever the organism studied; row order is not kept.

Genes (6): CTCF NIPBL RAD21 SMC1A SMC3 STAG2
Column: v1.xml-Table-Gene

Paper: PMC7999176
